Paper: PMC4014425
Source: Rummagene, which extracts columns of genes from supplementary tables. Genes are given as human symbols even where the study used another organism, and not in the table's order.

Column: pgen.1004348.pdf-4-Gene_Symbol
Genes (16): GJB2 IGF2 HSPA5 GDF15 PDIA6 DGAT2 STARD5 ARF6 AREG PRKG2 CHAC1 PTPN2 FGF21 PHGDH RASSF5 BTC
